Paper: PMC8764259
Source: Rummagene, which extracts columns of genes from supplementary tables. Genes are given as human symbols even where the study used another organism, and not in the table's order.

Column: fmolb-08-762541.nxml--Genes
Caption: of Authenticated Cell Cultures (Shanghai, China). Primer sequences used for amplification are shown in **Table 1**  Primer sequences of quantitative real-time polymerase chain reaction (qRT-PCR)BTBD10RPD-L1PD-1PD-L2CTLA4GAPDH
Genes (5): BTBD10, CD274, CTLA4, GAPDH, PDCD1LG2

Column: Table1.DOCX-0-Additional_file1_Correlation_analysis_between_BTBD10_and_relate_genes_and_markers_of_immune_cells_1
Caption: Click here for additional data file
Genes (43): BCL6, CCL2, CCR7, CCR8, CD163, CD19, CD2, CD3D, CD3E, CD68, CD79A, CD86, CD8A, CD8B, CTLA4, FOXP3, GATA3, GZMB, HLA-DPA1, HLA-DPB1, HLA-DQB1, HLA-DRA, IL10, IL13, IL17A, IL21, IRF5, KIR2DL1, KIR2DL3, KIR2DL4, KIR2DS4, KIR3DL1, KIR3DL2, KIR3DL3, LAG3, MS4A4A, STAT1, STAT3, STAT4, STAT5A, STAT5B, STAT6, VSIG4
